Paper: PMC7018232
Gene lists read by software from the paper's tables and supplementary files (Rummagene). Names were converted to human gene symbols, whatever the organism studied; row order is not kept.

Column: pgen.1008549.s030.xlsx-Sheet1-Unnamed_5
Caption: overlapping loci associated with a disease or a complex trait at FDR < 0.15 (**S10 Table**)  Trans-eSNPs detected in the CG dataset (FDR < 0.15) that co-localize with trait-associated GWAS SNPs.The table lists SNP, P-value, trait, component number, cis-gene (if any), tissue or stimuli specificity scores, genes and gene loading scores for each component, and FDR.(XLSX)  Click here for additional data file
Genes (10): ANAPC13 CTSB HLA-G LIPA LST1 LYZ PSMB9 RPS26 SENP7 TUFM

Column: pgen.1008549.s030.xlsx-Sheet1-Unnamed_6
Genes (9): ANAPC13 CTSB HLA-G LIPA LYZ MICB PSMB9 RPS26 SPNS1

Column: pgen.1008549.s029.xlsx-Sheet1-Unnamed_5
Caption: to 29 sparse components that overlap with disease or trait-associated loci (FDR < 0.15; **S9 Table**)  Trans-eSNPs detected in the FF dataset (FDR < 0.15) that co-localize with trait-associated GWAS SNPs.The table lists SNP, P-value, trait, component number, cis-gene (if any), tissue or stimuli specificity scores, genes and gene loading scores for each component and FDR.(XLSX)  Click here for additional data file
Genes (23): CSNK2B FXYD6 GMDS GPX1 HLA-C HLA-DOB HLA-DQA1 HLA-DQB1 HLA-DRA HLA-DRB1 HLA-DRB5 LST1 MS4A6A OGFRL1 PCCB PSMB9 SCN11A SDK1 SEC22C TMEM50B TRIP4 VARS2 YEATS4

Column: pgen.1008549.s029.xlsx-Sheet1-Unnamed_6
Genes (19): C4B CSNK2B GORASP1 HLA-C HLA-DQA1 HLA-DQB1 HLA-DRB1 HLA-DRB5 LST1 PAFAH1B2 PSMB9 RNF5 SKIC2 STAM2 TAP2 TMEM50B TRIP4 VARS2 YEATS4

Column: pgen.1008549.s029.xlsx-Sheet1-Unnamed_7
Genes (15): C2 GORASP1 HLA-C HLA-DQA1 HLA-DQB1 HLA-DRA HLA-DRB1 HLA-DRB5 HSPA1B LYZ PCCB PSMB9 TAP2 TRIP4 VARS2

Column: pgen.1008549.s029.xlsx-Sheet1-Unnamed_8
Genes (17): HLA-C HLA-DMA HLA-DMB HLA-DQA1 HLA-DQB1 HLA-DRA HLA-DRB1 HLA-DRB5 LST1 LYZ MS4A6E PSMB9 RIBC2 SEC22C TRIP4 USP18 VARS2
